Paper: PMC3287850
Gene lists read by software from the paper's tables and supplementary files (Rummagene). Names were converted to human gene symbols, whatever the organism studied; row order is not kept.

Column: 1753-6561-5-S9-S16.nxml--Causal_variable
Genes (7): BCHE LPL PDGFD PLAT SIRT1 SREBF1 VLDLR
